Paper: PMC12858339
Source: Rummagene, which extracts columns of genes from supplementary tables. Genes are given as human symbols even where the study used another organism, and not in the table's order.

Column: mmc1.xlsx-MA-CAM_3-Site2
Genes (9): KRT19, KRT75, KRT15, FGL2, KRT86, KRT24, KRT32, KRT26, KRT38

Column: mmc2.xlsx-MA-CAM_1-Site2
Genes (5): KRT15, KRT19, KRT75, KRT26, KRT24

Column: mmc2.xlsx-MA-CAM_2-Site1
Genes (7): KRT32, KRT15, KRT26, KRT86, KRT77, KRT19, RPS17

Column: mmc2.xlsx-MA-CAM_3-Site2
Genes (7): KRT75, KRT15, KRT24, KRT38, KRT32, KRT19, KRT26
